Paper: PMC6565670
Gene lists read by software from the paper's tables and supplementary files (Rummagene). Names were converted to human gene symbols, whatever the organism studied; row order is not kept.

Column: 41598_2019_Article_45023.nxml--Gene
Caption: of differentially abundant proteins are provided for oxygen (Table 1) and for interaction (Table **2**)  Differentially abundant proteins for the Interaction term age × oxygen, where p < 0.05 and log2FC > |0.2|EIF5A2ENO2COPS3SEC.11AOVOSGDASGCBPLD3IGSF9TFRCEHD2SOD3NPPACD34PSMB3ESDPYGBMYO1CTPD52L2THYN1VCANDCPSSGCDGRSF1CMASARL6IP5CLYBLNDUFAF6SAMHD1
Genes (27): PSMB3, GDA, PLD3, SGCD, NPPA, VCAN, NDUFAF6, ENO2, EHD2, CMAS, SAMHD1, CD34, GRSF1, THYN1, DCPS, MYO1C, SGCB, TPD52L2, ESD, COPS3, ARL6IP5, EIF5A2, IGSF9, PYGB, SOD3, TFRC, CLYBL

Column: 41598_2019_45023_MOESM2_ESM.xlsx-DE_proteins-Gene
Caption: (Table 1) and for interaction (Table 2), with full details available in (Supplementary Data **S1**)  Supplementary Data S1
Genes (143): SEC23A, UQCRQ, RAP1A, CCT4, PSMD4, SH3BGRL3, RPS18, PEA15, HMGB1, THYN1, ARHGDIA, SAMHD1, CRAT, FBLN1, SRI, TFRC, CRK, CRYZ, SYNPO2, YWHAB, NIF3L1, D2HGDH, PDIA3, CAVIN2, SET, ENO2, ABLIM1, GDA, NUCB2, ADD1, COPS2, RTCB, VAT1, PPM1E, SGCD, ESD, MAOB, DCPS, CTSD, SGCB, NPPA, NES, CAMK2G, OXA1L, EMILIN2, SRSF1, TRNT1, METTL17, ACAD10, CDK5RAP3, SRSF7, COPS3, VCAN, COA3, APPL2, TAX1BP3, ANP32A, CMAS, ECI2, GNAO1, ADD3, ARF1, CFL1, CAB39, ACO2, PDCD5, GCAT, RAB7A, ARF4, RAB5B, STX12, RPS23, ACO1, RTCA, GRSF1, PSMB3, PSMA6, NDUFAF6, PRDX4, SOD1, RTN1, EHD2, HNRNPAB, SORBS1, SMS, DYNC1H1, SOD3, FN1, PSMD13, GFM1, NRAP, EIF3CL, CRYAB, PYGB, CD74, DYNC1LI2, PURB, SEC11A, MYO1C, PPFIA1, RPS10, CNDP2, EIF5A2, EIF3M, GPD1L, ELOC, EIF2S1, ARL6IP5, CYCS, MRPL1, PSMD12, STT3B, G6PD, RPL7A, IGSF9, AGT, TPMT, PDAP1, GPI, COQ5, RBMX, TPD52L2, CLIC1, DAP3, GLRX3, L3HYPDH, EIF3D, EEF1A1, OTUB1, ADHFE1, DHX15, RPL7, XIRP1, SLC2A1, PRKACB, CD34, COQ6, CLYBL, FIS1, ACOT2, LMO7, RPL15, PLD3
